Paper: PMC4204712
Source: Rummagene, which extracts columns of genes from supplementary tables. Genes are given as human symbols even where the study used another organism, and not in the table's order.

Column: v1.xml-Table_1-Gene
Genes (6): SMC5 INHBC ALDH1B1 MYLK3 PRPH2 DISP3
